Source: Rummagene, which extracts columns of genes from supplementary tables. Genes are given as human symbols even where the study used another organism, and not in the table's order.

Genes (10): PIK3CA, AKT1, GATA3, MAP3K1, CBFB, CDH1, PTEN, SF3B1, KMT2C, TP53
Column: cbm-21-400-s004.xlsx-Sheet1-Unnamed_1

Paper: PMC11131048
